Paper: PMC10118896
Gene lists read by software from the paper's tables and supplementary files (Rummagene). Names were converted to human gene symbols, whatever the organism studied; row order is not kept.

Column: 1302278.f1.docx-0-ID
Caption: Figure S1 Construction of a BM-related genes risk signature. (A) LASSO coefficient profiles of the 30 DEGs. (B) Ten-foldcross-validation was used to select tuning parameters (λ) in the lasso model. Figure S2 Heatmap for the differences of 20 BM-related genes between high- and low-risk patients. (A) The TCGA cohort's differences in 20 BM-related genes between high- and low-risk patients. (B) The GSE29609 cohort's differences in 20 BM-related genes between high- and low-risk patients. Table S1. BM-related genes  Click here for additional data file
Genes (56): ACAN, ADAM10, ADAM17, ADAM9, ADAMTS10, ADAMTS13, ADAMTS17, ADAMTS18, ADAMTS2, ADAMTS3, AGRN, AMELX, AMTN, ANG, BGN, CD151, CERT1, COL12A1, COL13A1, COL17A1, COL18A1, COL2A1, COL4A1, COL4A2, COL4A3, COL4A4, COL4A5, COL4A6, COL5A1, COL6A1, COL6A2, COL6A3, COL7A1, COL8A2, COL9A1, COL9A2, COL9A3, COLQ, CST3, CTSA, CTSB, CTSD, DAG1, DCC, DCN, DDR2, ECM1, EFEMP1, EFEMP2, FBLN1, FBLN5, FBN1, FBN2, FGF9, FN1, FRAS1

Column: 1302278.f1.docx-0-ID_1
Genes (56): FREM1, FREM2, GPC3, GPC4, GPC6, HMCN1, HSPG2, ITGA2B, ITGA3, ITGA6, ITGA7, ITGA8, ITGB2, ITGB3, ITGB4, ITGB6, LAMA1, LAMA2, LAMA3, LAMA4, LAMB1, LAMB2, LAMB3, LAMC2, LAMC3, LOXL1, MMP1, MMP14, MMP2, MMP21, MPZL2, MUSK, NTN1, P3H1, P3H2, PTPRF, PXDN, ROBO2, ROBO3, ROBO4, RPSA, SERPINF1, SMC3, SMOC1, SMOC2, SPARC, TENM3, TENM4, TGFB1, TGFB2, TGFBI, TIMP3, TLL1, TNC, USH2A, VCAN

Column: 1302278.f1.docx-0-ID_2
Genes (56): ACHE, ADAMTS1, ADAMTS14, ADAMTS15, ADAMTS16, ADAMTS19, ADAMTS20, ADAMTS4, ADAMTS5, ADAMTS6, ADAMTS7, ADAMTS8, ADAMTS9, BCAN, CCDC80, CD44, COL14A1, COL15A1, COL28A1, COL8A1, CSPG4, DDR1, EGFL6, EGFLAM, EVA1A, EVA1B, EVA1C, FBLN2, FBN3, FMOD, FREM3, GPC1, GPC2, GPC5, HAPLN1, HAPLN2, HMCN2, ISLR, ITGA1, ITGA10, ITGA2, ITGA4, ITGA5, ITGA9, ITGAM, ITGAV, ITGAX, ITGB1, ITGB5, ITGB7, ITGB8, LAD1, LAMA5, LAMB4, LAMC1, LOXL2

Column: 1302278.f1.docx-0-ID_3
Genes (56): LOXL4, LUM, MATN1, MATN2, MATN4, MEGF6, MEGF9, MEP1A, MEP1B, MMP17, MMP26, MMP7, MMRN2, NELL1, NELL2, NID1, NID2, NPNT, NTN4, OGN, OPTC, PAPLN, PHF13, PODN, POSTN, PTN, PXDNL, RECK, ROBO1, SDC1, SDC4, SEMA3B, SLIT1, SLIT2, SLIT3, SPARCL1, SPOCK1, SPOCK2, SPOCK3, SPON1, SPON2, TENM1, TENM2, THBS1, THBS2, THBS4, TIMP1, TIMP2, TINAG, TINAGL1, UNC5A, UNC5B, UNC5C, UNC5D, VTN, VWA1
